Source: Rummagene, which extracts columns of genes from supplementary tables. Genes are given as human symbols even where the study used another organism, and not in the table's order.

Genes (27): HSP90AA1 CCT5 NAMPT RACK1 GDI2 KRT18 G6PD AKR1B1 HNRNPA2B1 NDUFS2 SOD2 NQO1 PSMC6 NPM1 PRPS1 CTSB VIM YWHAQ HSPA5 ANXA2 HSPD1 LDHA EEF1G TKT KRT8 STIP1 ACTC1
Column: 1756-9966-28-16.nxml--Gene_name
Caption: on, were identified by peptide mass fingerprinting (PMF) and tandem mass spectrometry (TMS) (Table **1**)  List of identified proteins differentially expressed between Eahy926 and A549 cellsAKR1B1SOD2G6PDTKTGDI2NPM1NAMPTYWHAQANXA2HSPD1NDUFS2PRPS1NQO1KRT8HSP90AA1CTSBPSMC6KRT18CCT5VIMACTCNPLDHAHNRPA2B1HSPA5GNB2L1STIP1EEF1G

Paper: PMC2657126
